Source: Rummagene, which extracts columns of genes from supplementary tables. Genes are given as human symbols even where the study used another organism, and not in the table's order.

Genes (5): SCD, ACACA, LPL, FASN, FABP4
Column: pone.0187604.s002.docx-0-Gene_name
Caption: Sequences of PCR product for each gene.(DOCX)  Click here for additional data file

Paper: PMC5679530
